Paper: PMC4393378
Gene lists read by software from the paper's tables and supplementary files (Rummagene). Names were converted to human gene symbols, whatever the organism studied; row order is not kept.

Column: 12263_2015_461_MOESM1_ESM.xlsx-S1-Unnamed_2
Caption: Supplementary material 1 (XLSX 83 kb)
Genes (382): A2M, ABHD13, ABHD4, ACOT11, ACTG2, ADA, ADAM9, AFF2, AGO2, AGT, AK1, AKR1C1, ALDH1A1, AMY2B, ANKRD44, ANO6, APOC3, ARHGAP30, ARL6IP5, ARMCX6, ARPC4, ASB3, ASF1B, ASPM, ATAD2, ATR, BBX, BCL6, BCL7A, BCOR, BIRC5, BPI, BRWD1, BUB1, BUB1B, C4BPB, CA2, CAPN2, CBX5, CCAR1, CCDC50, CCK, CCL28, CCNB2, CD40, CD79B, CDC27, CDC45, CDCA7, CDH5, CDK2, CENPH, CENPI, CEP55, CEP57, CEP85L, CERT1, CFB, CHAF1B, CHGB, CKAP2, CLMB, CLU, CNN1, CNOT6, CNOT6L, COL14A1, COL1A1, COL3A1, CORO1C, CPEB2, CPSF6, CR2, CREB3L2, CREB3L3, CRLF3, CTSV, CWC22, CXCL13, CXCR4, CYFIP2, CYP24A1, CYP2C18, CYP2C8, CYP3A5, DCP2, DDC, DDX6, DENND4A, DEPDC1B, DES, DHFR, DIPK1A, DLGAP5, DMBT1, DNAI7, DNMT1, DUOX2, DUT, DYNC1LI2, DYRK3, EAF2, EBF1, ECRG4, EEIG2, EFCAB14, EHBP1, EIF5AL1, ENPP3, EP400, EPHX1, ESF1, ETF1, EYA3, FABP2, FAM3D, FANCI, FBXO5, FBXW11, FCGBP, FCHSD2, FGD4, FIRRM, FZD4, GAPVD1, GATA4, GGTA1, GLG1, GPRC5A, GPX4, GSTA2, GUCY1B1, HAT1, HAUS1, HAUS3, HCK, HDIP1, HELLS, HIRIP3, HLTF, HMCES, HMGB2, HMGCS2, HNRNPA2B1, HNRNPA3, HNRNPH2, HNRNPK, HOXB7, HSD11B2, HSPA2, HUS1, HVCN1, IKZF3, INPP5D, INTS2, JADE1, KCNAB2, KCNMB1, KIF11, KIF21B, KIF23, KIF2C, KLHL24, KNL1, LCP1, LCT, LIG1, LIMA1, LMNB1, LMO2, LRRC58, LTB, LY86, LYZ, MAN2A1, MAP4K4, MAPRE2, MARF1, MBD1, MBNL1, MBTD1, MCCC2, MCM2, MCM3, MECOM, MECP2, METAP2, METTL21A, MGP, MIS18BP1, MMP1, MPP7, MSH2, MSH6, MTF2, MTMR12, MYBL1, MYBL2, MYH10, NAA15, NAP1L1, NEDD1, NIN, NKTR, NOL8, NQO1, NREP, NRIP1, NSD3, NUF2, OGN, ORC1, OSBPL3, OSBPL8, OXR1, PALM2AKAP2, PAPOLA, PAPSS2, PARD6G, PARP1, PCLAF, PCNA, PENK, PFN1, PGM5, PHF6, PHIP, PI3, PICALM, PIGR, PIK3AP1, PIK3R1, PIKFYVE, PLA2G10, PLAC8, PLCG2, PLEKHA2, PLEKHA8, PLXNC1, PNISR, PPARG, PPIG, PPP1R12A, PRIM2, PRKCB, PRKD3, PRRC2C, PRRT2, PSENEN, PSIP1, PSMB3, PSPH, PTBP3, PTGR1, PUM1, PXYLP1, PYCR2, QKI, RAB27B, RAB35, RABGAP1L, RACK1, RALGPS2, RASSF2, RASSF3, RBP2, RCC2, REG4, RFC3, RGCC, RHOQ, RIPK3, RNF13, RNPC3, ROCK1, RPL35A, RRM2, RRM2B, RUMY4, RYBP, S100G, S1PR2, SAMD8, SAXO6, SCAF11, SCAMP5, SCARA5, SEC14L2, SECISBP2, SELENOT, SEPTIN7, SERPINI1, SF1, SGK2, SH3BP5, SHCBP1, SKA1, SLC11A2, SLC13A1, SLC39A10, SLC40A1, SLC44A1, SLC44A2, SLC46A1, SLPI, SLU7, SMAD2, SMARCAD1, SMC6, SMTN, SNN, SNW1, SNX29, SNX6, SOAT1, SORBS2, SPC25, SPDL1, SPI1, SPIB, SPINK1, SSX2IP, ST6GALNAC6, ST8SIA4, STAG3, STAM, STAU2, STK26, STMN1, STT3A, SWAP70, SYN1, SYNCRIP, SYNM, TASOR, TCEA1, TCEA2, TCF21, TCF4, TCN1, TEX30, TFF2, TGFBR2, TIAM1, TLR9, TM4SF5, TMED5, TMEM131L, TMPO, TMPRSS15, TNFAIP8, TNFRSF17, TNRC6B, TNS1, TOPBP1, TPM2, TRPV6, TUT4, U2SURP, UBE2E2, UBE2T, UHRF1, UNC93A, UPK1B, USP1, USP21, USP44, USP48, VAV1, VNN1, VOPP1, VRK1, WDR76, WEE1, WFDC1, XRN1, ZC3H12D, ZNF12, ZNF148, ZNF281, ZNF367, ZP3

Column: 12263_2015_461_MOESM1_ESM.xlsx-S3-Table_S3
Caption: Supplementary material 1 (XLSX 83 kb)
Genes (19): ADA, BIRC5, CA2, CCK, CCNB2, CD40, CDC27, CDC45, CDK2, CLU, COL1A1, COL3A1, CXCR4, CYP24A1, DNMT1, MGP, PPARG, PTGR1, TGFBR2

Column: 12263_2015_461_MOESM1_ESM.xlsx-S3-Unnamed_4
Caption: Supplementary material 1 (XLSX 83 kb)
Genes (17): ADA, BIRC5, CA2, CCK, CCNB2, CD40, CDC27, CDK2, CLU, COL3A1, CXCR4, CYP24A1, DNMT1, MGP, PPARG, PTGR1, TGFBR2

Column: 12263_2015_461_MOESM1_ESM.xlsx-S3-Unnamed_5
Caption: Supplementary material 1 (XLSX 83 kb)
Genes (9): BIRC5, CA2, CCNB2, CD40, CDC45, CDK2, CLU, COL1A1, MGP
